Source: Rummagene, which extracts columns of genes from supplementary tables. Genes are given as human symbols even where the study used another organism, and not in the table's order.

Genes (10): ACAA1, APOE, ELOVL6, ACOT7, LDLR, SCD, SREBF1, LEP, SLC27A4, LPL
Column: Data_Sheet_8.XLSX-Sheet1-Gene_Symbol
Caption: The primer details of 10 candidate genes are presented in **Supplementary Table 5**  Click here for additional data file

Genes (14): LEP, PCYOX1, ACAA1, SCD, HADH, ELOVL6, ACAT2, SLC27A4, CPT1C, HACD3, DBI, PLIN2, LPL, ME1
Column: Data_Sheet_7.docx-0-Gene_name
Caption: A total of 14 proteins (**Supplementary Table 4**)  Click here for additional data file

Paper: PMC8421605
